Paper: PMC6877651
Gene lists read by software from the paper's tables and supplementary files (Rummagene). Names were converted to human gene symbols, whatever the organism studied; row order is not kept.

Column: 41525_2019_102_MOESM4_ESM.xls-a_overlapping_DMRs-Overlapping_Gene
Caption: associated with WAA, we identified an overlap of ten DM gene regions (Supplementary Data **S3a**)  Supplementary Data 3
Genes (9): COL26A1 HIC1 KIAA1586 MKNK2 MSX1 PTPRB RNF135 SNAI1 TP53I11

Column: 41525_2019_102_MOESM4_ESM.xls-b_original_effect_size-hgnc
Caption: associated with WAA, we identified an overlap of ten DM gene regions (Supplementary Data **S3a**)  Supplementary Data 3
Genes (5): COL26A1 HIC1 MKNK2 RNF135 TRIM39

Column: 41525_2019_Article_102.nxml--Gene
Caption: for which gene expression traits were significantly associated with WAA (Supplementary Data S1; Fig. **2**)  Significant and replicated DE genes between AAs and EAs (p < 0.05) from a genome-wide discovery of genes associated with West African ancestry (FDR < 0.10)IL18APOL1VEGFAPARD3SAP30LRRC37A2ENO1PGK1DGCR5MROGREM2CYP21A2CEBPBMAD2L1BPGPR4RNF149GPISLC22A15HIC1APOL2MMEMKNK2MGRN1C3orf33PTPN4NPR2MSX1PDK1
Genes (7): MGRN1 MISO1 MKNK2 MSX1 NPR2 PDK1 PTPN4

Column: 41525_2019_102_MOESM3_ESM.xls-gwas_28_match_innocenti-REPORTED_GENE_S
Caption: the NCBI GWAS catalog.24 Of these, 118 are unique diseases or traits (Supplementary Data **S2**)  Supplementary Data 2
Genes (57): AHSG APMAP APOC4 APOH APOL1 ARL17A BCO2 C1S C2 C3 CDH4 CEBPB CEP112 CETP CFB CFH CFI CPN1 CPN2 CST7 CYP21A2 DYNLRB2 ELF5 ENO1 GREM2 HIC1 HLA-C HP HTRA1 IL18 LIPC MACROD2 ME2 MGRN1 MKNK2 MME MSX1 MYH9 MYO16 NLRP12 PARD3 PDE1C PDK1 PF4V1 PRODH RASAL3 RNF149 SCUBE2 SESTD1 SLC22A15 SLC25A28 TANK TIMP3 TXNL4B VEGFA VTN ZFPM2
